Paper: PMC10115466
Gene lists read by software from the paper's tables and supplementary files (Rummagene). Names were converted to human gene symbols, whatever the organism studied; row order is not kept.

Column: btad175.nxml--Pair_in_oligodendrocyte_macrophage_network
Caption: We list the individual scores for the protein pairs (OIS) in Supplementary Tables S23–S26. **Table 4**  Top 10 bridges for each network based on the OIS (proteins in respective order)EGFRAPPHSP90AA1FN1ITGB1PKMTFRCANXA2ALDOA
Genes (6): HSP90AA1, ITGB1, APP, FN1, CTSD, PKM

Column: btad175.nxml--Unnamed_2
Genes (7): ANXA2, CD44, TFRC, HSP90AA1, PKM, CALR, CTSD

Column: btad175.nxml--Unnamed_4
Genes (9): ANXA2, PKM, ITGB1, APP, EGFR, ALDOA, HSP90AA1, TFRC, FN1

Column: btad175.nxml--Unnamed_5
Genes (9): ITGB1, FN1, APP, ITGAV, C1QBP, TFRC, ITGA4, EGFR, HSP90AA1

Column: btad175_supplementary_data.xlsx-ST_3-7-Supplementary_Table_3_Selected_protein_pairs_by_the_ILP_model_for_oligodendrocyte-macrophage_network_and_for_alpha_0_1_with_PageRank_based_scores
Caption: and clinical features as well as immunomodulatory drugs of patients and healthy controls in **Supplementary Table S1**  Click here for additional data file
Genes (38): HSP90B1, EPOR, RXRB, S100A8, HLA-DRB1, ITGB1, TTR, ANXA2, HMGB1, IL7R, ALB, HLA-A, APOA1, APOE, A2M, NME1, KRT1, CALR, SOD1, ERBB2, FN1, LRP1, TXLNA, PNP, TFRC, CTSB, CD44, ESRRA, PKM, CTSD, NCOR2, PPARG, C1QBP, CRP, HSP90AA1, CLU, APP, CXCR4

Column: btad175_supplementary_data.xlsx-ST_3-7-Unnamed_1; btad175_supplementary_data.xlsx-ST_13-17-Unnamed_1
Caption: and clinical features as well as immunomodulatory drugs of patients and healthy controls in **Supplementary Table S1**  Click here for additional data file
Genes (36): ALDOA, LGALS3, TNF, ITGA6, HMGB1, PKM, APOB, CD44, S100A8, P4HB, ITGA3, TFRC, ANXA1, CTSD, HYOU1, MIF, ITGB3, ANXA5, APOA1, PPT1, PPARA, PRDX4, CD36, KRT1, CXCR2, CALR, ITGB2, HSP90B1, ANXA2, TGFB1, ITGAV, HSP90AA1, CD4, VCAM1, LGALS3BP, ALB

Column: btad175_supplementary_data.xlsx-ST_8-12-Supplementary_Table_8_Selected_protein_pairs_by_the_ILP_model_for_oligodendrocyte-T-cell_network_and_for_alpha_0_1_with_PageRank_based_scores; btad175_supplementary_data.xlsx-ST_18-22-Supplementary_Table_18_Selected_protein_pairs_by_the_ILP_model_for_oligodendrocyte-T-cell_network_and_for_alpha_0_1_with_Betweenness_based_scores
Caption: and clinical features as well as immunomodulatory drugs of patients and healthy controls in **Supplementary Table S1**  Click here for additional data file
Genes (62): ATP1B3, TXLNA, FN1, BCAN, HSP90B1, GSN, A2M, GPC1, LAMB1, KRT1, LRP1, CALU, ALB, APP, SMC3, COL1A2, PNP, APOE, ALDOA, CTSD, IL7R, HSP90AA1, ANXA1, NCOR2, PKM, SERPINA1, APOC3, LGALS3, LUM, P4HB, HLA-A, C1QBP, APOB, TFRC, RXRA, VCP, ITGB8, BGN, TNC, CLU, CD44, ANXA2, HLA-DRB1, LGALS3BP, PTPRC, GPC4, ITGB1, BSG, ITGA6, COL2A1, LGALS1, APOA1, HLA-DRA, ITGB4, ESRRA, C3, HMGB1, EPOR, TF, TTR, ERBB2, CALR

Column: btad175_supplementary_data.xlsx-ST_8-12-Unnamed_1; btad175_supplementary_data.xlsx-ST_18-22-Unnamed_1
Caption: and clinical features as well as immunomodulatory drugs of patients and healthy controls in **Supplementary Table S1**  Click here for additional data file
Genes (62): C1QBP, PPT1, TGFB1, SLC1A5, PNP, ANXA2, NR3C1, VCP, HSP90AA1, ITGA4, CALU, ALDOA, HSPA13, SERPINA1, SDF2L1, HYOU1, BSG, HMGB1, ITGA3, LGALS3BP, ATP1B3, PKM, ITGAV, ITGA5, NME1, ITGB1, PSAP, HNRNPM, GUSB, APP, M6PR, SOD1, KRT1, HSD17B12, FBN1, ITGB2, EGFR, TOR1A, RUNX1, RPSA, AP2M1, P4HB, CTSD, CD44, TNF, TFRC, SDF4, CLU, P3H1, ALB, CD36, CALR, HSP90B1, IGF2R, ANXA1, MIF, PCYOX1, TRAF2, FN1, A2M, S100A8, LAMA5

Column: btad175_supplementary_data.xlsx-ST_23-Supplementary_Table_23_Individual_overall_PageRank_based_scores_of_the_contact_protein_pairs_in_the_oligodendrocyte-macrophage_network; btad175_supplementary_data.xlsx-ST_25-Supplementary_Table_25_Individual_overall_Betweenness_based_scores_of_the_contact_protein_pairs_in_the_oligodendrocyte-macrophage_network
Caption: and clinical features as well as immunomodulatory drugs of patients and healthy controls in **Supplementary Table S1**  Click here for additional data file
Genes (230): PCYOX1, RPSA, VIM, HLA-DRB1, ANXA7, RXRA, NME1, CD63, MYG1, ALPI, DBNL, COL1A2, MFAP1, SNX2, ATP1B1, DST, TNFRSF19, HSPA4, IGF2R, ITGB4, NPTN, CTHRC1, CNTNAP1, LRP2, RTN4R, GPC1, TNFRSF1A, NHERF1, IGF2, CD47, CTSB, HLA-DRA, ADCYAP1, EPOR, NLGN1, LRPAP1, THY1, NIT2, EZR, TNC, ARL8B, TLN1, LINGO1, PTPRZ1, TNFRSF21, HDGF, PRDX5, COPS3, PKM, KRT1, TREM2, PPARG, HMGB2, KLK6, CD44, EPHA4, UGGT1, TLR2, HSP90B1, HNRNPM, HSPA1A, HSPA13, FN1, P3H2, CD151, LUM, GAS6, CXCR4, HMGB1, ITGB8, LPAR1, SIRPA, GSN, MIF, SPARC, COL2A1, SOD1, HLA-A, CNTN2, AIMP1, BGN, MAG, APOE, TF, S100A7, LGALS3, CSTB, MSN, PTGDS, TRPV4, SORT1, HYOU1, ANXA1, S100A8, VCP, DAG1, APOD, APP, JAM3, CRELD2, LGALS1, ITPR3, CDH13, FAM3C, LAMB1, ADAM22, CD276, BSG, SERPINI1, DLG1, PTK7, STOML2, GPC4, NGFR, IDE, C3, COL14A1, CTSZ, CMTM5, LAMC1, ENG, CRP, HRAS, GPX7, VPS37B, RXRB, IL36R, CLCA1, SDF4, ANXA2, ITGA6, PTN, PTPRC, GRM3, VASP, NTM, NME2, CALU, RNASE1, CPVL, TFRC, NTRK2, FGF1, APOA1, CTSD, CDH2, ALCAM, P4HB, ITGB1, PPT1, PTPRD, ALDOA, SDF2L1, NAXE, ALB, A2M, CD80, SAR1A, SDF2, S100A9, IL7R, CD82, GLG1, ADAM10, PON2, LIN7C, PSEN1, ANXA5, AIP, YARS1, NCOR2, NME3, LGMN, PSAP, DNASE2B, AQP1, ADAM23, CRTAP, PCSK1N, TXLNA, APOH, PRDX4, SMC3, DPP7, SV2A, CD99, CD9, GGH, CUTA, PLXND1, ERBB2, MDK, C1QBP, TNFRSF1B, RARA, HSP90AA1, ATP1B3, SERPINA1, CLU, NCSTN, GNAI2, MYDGF, LRP1, SERPINA3, APOB, L1CAM, APOC3, CRIP2, ENPP6, GPI, CALR, PLPP3, BCAN, TTR, ERP44, ESRRA, P3H1, BCHE, QDPR, S100B, PNP, NOTCH1, S100A1, LYZ, LGALS3BP, SEMA7A, HSD17B12, OGFR, SLC1A3, SNCA

Column: btad175_supplementary_data.xlsx-ST_23-Unnamed_1; btad175_supplementary_data.xlsx-ST_25-Unnamed_1; btad175_supplementary_data.xlsx-ST_29-Supplementary_Table_29_MS-assoications_of_the_macrophage_contact_proteins_and_article_information_of_the_relevant_studies
Caption: and clinical features as well as immunomodulatory drugs of patients and healthy controls in **Supplementary Table S1**  Click here for additional data file
Genes (208): FPR1, TYROBP, HLA-DRA, CST3, PILRA, RORA, HSP90B1, GPRC5B, IL4, CD74, LRP5, ITGA6, NR1H3, PTGER4, TF, S100A9, ITGB3, PPT1, ALDOA, ADIPOQ, CCL20, CCL4L1, RELT, PPARA, EPHA7, HBEGF, FER, CCL22, MMP9, IL1R2, ADAM9, MIF, LYZ, IL3, TAFA4, LY96, HYOU1, LAIR1, CCL2, CD93, HLA-DPA1, CCL5, APOA1, CTSD, MERTK, CPVL, FPR2, CLEC7A, CD36, IL1B, TNF, AGT, ITGB2, SRGN, PKM, CLEC5A, HP, PLA2G10, IL10RA, TLR1, LY86, TIMP1, AFP, SEMA7A, CYSLTR2, PSEN1, TLR9, CD81, C5AR1, ITGA3, PAEP, BMP4, S100A4, TLR6, GPI, TGFBI, CXCL14, P4HB, PPBP, LBP, CSF1R, ITGAM, TLR4, ITGAV, S100B, PLAUR, CCL4, TLR7, CD33, PTPRE, IGSF6, LGALS3, EREG, ADAM12, NPR2, EMILIN1, IL6R, AZU1, VIM, RTN4, TSPAN33, INHA, ALB, PF4, CXCL10, KRT1, CD14, LAMP1, LGALS3BP, ANXA5, IL4R, CRP, TGM2, BST1, PTPRJ, MMP14, MDK, HLA-DQA1, CXCR2, HPSE, CD4, TFRC, FLT3, PRXL2A, VEGFA, TREM2, PGF, CTSB, IL17RA, MST1R, IL33R, FLT1, ITGAX, TLR8, PPARD, IL1A, C1QC, TNFSF13B, LILRB4, AGTR1, HSP90AA1, B2M, LILRB1, CD44, TLR2, VCAM1, CCL26, P2RX7, CCR5, RETN, CFP, SIGLEC7, S100A8, FCGR3A, TNFRSF1B, CD9, IL3RA, HMGB1, OLR1, EMILIN2, APCS, CSF2, CD1D, ROR2, FCGR2B, ANXA1, HLA-DOA, CXCR4, FCGR1A, LILRB3, CSF2RB, THBS1, CCL18, LPAR6, HLA-DRB1, MST1, HLA-DRB3, PLXNC1, CSF1, HLA-G, GC, FCGR2A, C3AR1, IL4I1, C5AR2, PPARG, C1QA, SORL1, TGFB3, CCL15, APOE, ABCA7, ABCA1, CSF2RA, CD163, GSN, IL10, LILRB2, DYSF, APOB, PRDX4, CALR, IL36A, NR1H2, TGFB1, PLA2G2A, CTSL, ANXA2

Column: btad175_supplementary_data.xlsx-ST_24-Supplementary_Table_24_Individual_overall_PageRank_based_scores_of_the_contact_protein_pairs_in_the_oligodendrocyte-T-cell_network; btad175_supplementary_data.xlsx-ST_26-Supplementary_Table_26_Individual_overall_Betweenness_based_scores_of_the_contact_protein_pairs_in_the_oligodendrocyte-T-cell_network
Caption: and clinical features as well as immunomodulatory drugs of patients and healthy controls in **Supplementary Table S1**  Click here for additional data file
Genes (268): CUTA, UGGT1, RACK1, APOL2, IGF2, CTHRC1, GRM3, HSP90B1, SMAP1, HAPLN2, HSD17B12, FGF1, CD24, RPH3A, ARF4, L1CAM, PPT1, CD47, TTR, PTN, HLA-A, HYOU1, ANXA2, VCL, NTRK2, FYN, PCYOX1, ESRRA, HLA-DRB1, OMG, IDE, HMGB1, BGN, CD276, CPVL, NHERF1, SEMA7A, CTSD, GSN, MYADM, CNTN2, C3, AQP1, BCAN, ARL8B, EPOR, KLK6, IFITM1, CD81, TF, CD59, ERBB2, ITGA6, SORT1, BCHE, CALM1, PSAP, IL7R, CANX, ACTR2, ITGB8, STOML2, LGALS1, GPR12, NGFR, FAM3C, RXRA, NME3, CNTNAP1, ERP44, ARF6, BSG, NME1, HPCAL1, EPHA4, ADAM10, NOTCH1, VCP, GPI, CRP, RTN4R, LGALS3BP, GPC1, HLA-DRA, RPSA, LRP2, PLPP3, ADAM22, DBNL, PTMA, LPAR1, NCOR2, CTSB, PSEN1, TNR, LGALS3, RTN4, LUM, APOD, CD99, LAMP1, FN1, PRDX4, CD44, C1QBP, LAMC1, NTM, GGH, CALM3, DLG1, SPTAN1, TREM2, PKM, S100A8, LAMB1, MAG, ENG, FABP5, APOH, GPX7, CD9, TNFRSF1B, HSP90AA1, NFASC, VAC14, SPTBN2, ATP1B1, ANXA1, ALPI, COL2A1, MANF, CNTN1, SNCA, IL36R, APOE, PRXL2A, PTGDS, GNB3, SIRPA, SDF2, CRELD2, GNAI2, ITGB4, OPCML, ATP1B3, CALU, LANCL1, CD80, ADAM23, TFRC, CXCR4, APP, GSTP1, NCSTN, APOC3, TNC, ADCYAP1, NLGN1, IGF2R, ECHDC1, CALR, LGMN, ITGB1, AIMP1, CRIP2, TNFRSF1A, LMAN1, ALCAM, MIF, NAXE, P3H2, CD151, PRDX5, LRP1, VPS37B, ARF1, PLD1, COL1A2, TXLNA, THY1, DST, TNFRSF21, SV2A, PON2, HMGB2, LRPAP1, SERPINA1, TLN1, HSPA8, JAM3, SERPINI1, NPTN, S100B, RXRB, SDF4, CDH13, GPC4, MDK, HRAS, GSTO1, CSTB, CDH2, SLC1A3, AIP, PTPRZ1, HNRNPM, ANXA7, SDF2L1, NRCAM, S100A9, KCNA3, ANXA5, S100A1, NIT2, CLCA1, PPARG, OGFR, SOD1, GSTM2, HDGF, DSG1, HSPA13, DAG1, NRN1, DNASE2B, MFAP1, CMTM5, SPARC, ALB, PTPRC, APOA1, YARS1, A2M, P4HB, GLG1, LINGO1, SMC3, P3H1, MYG1, MYDGF, S100A10, RARA, S100A7, PNP, LYZ, COL14A1, ALDOA, PTPRD, CLU, VIM, PCSK1N, APOB, KRT1, CRTAP, ADGRV1, SERPINA3, SAR1A, TRPV4, TNFRSF19, SNX2, CCDC134, DPP7, ITPR3, TLR2, PTK7, CTSZ, NME2, HSPA1A

Column: btad175_supplementary_data.xlsx-ST_24-Unnamed_1; btad175_supplementary_data.xlsx-ST_26-Unnamed_1
Caption: and clinical features as well as immunomodulatory drugs of patients and healthy controls in **Supplementary Table S1**  Click here for additional data file
Genes (643): SERPIND1, MMRN1, RYR2, LPAR3, NR3C2, MASP1, IL2RA, CXCR4, IL6ST, NR3C1, AZGP1, MATN2, GUSB, CFB, ITGB6, SERPINE1, AIMP1, HNRNPM, TGFBR1, SERPINA4, PTGS1, VAC14, DST, HLA-DRB3, PGR, LILRB4, APP, KRT1, GSN, TNFRSF1B, HPCAL1, ITIH1, NUDT9, COMP, PTPRC, GP1BB, ADRB1, EFNB1, CD320, NCSTN, CELSR1, CD9, SLC20A1, IGFBP2, VCAN, EMILIN1, CFHR2, TFIP11, GRN, RYR1, RARB, C1S, ITGB1, ITGAV, GPX7, SPP1, C5, ACKR3, L1CAM, CTSL, LTBP1, ITPR2, RXRA, F12, PRDX5, CST3, KLK3, TF, FGFBP2, ANPEP, RNASE2, VWF, TXLNA, LAMC1, PF4, CRELD2, S100A8, TGFB1I1, NUCB2, COL6A1, TGFBR3, LRG1, HTRA1, EDAR, APOM, CTSD, TFRC, GHRL, IL16, ATP1B1, C1QB, CSF2RB, LGMN, NR2C2, HMGB2, STAB2, P4HB, HPX, CDH5, SERPINF2, APCS, NENF, PRDX4, ERP44, NR1I2, MCFD2, SEMA5B, CD81, SERPINA1, GLB1L, RNASE7, CD6, ITGA2, SORL1, TCN1, F9, TNF, EGFR, TNFSF13B, AGT, TGFB1, NME1, SERPINA12, CD74, MYADM, FGG, MMP9, P2RX7, INHBB, NOTCH2, NISCH, HSD17B12, HYOU1, DPP4, CHI3L2, PLXND1, VIPR1, CFI, EPHA6, FBLN1, GFER, NAV2, AGTRAP, KCNH3, GFOD2, NID1, HP, IL1RN, LILRB1, LEPR, ITPR3, ITGB3, SLC25A25, CSF2RA, PRSS3, CALR, JAM3, ST6GAL1, TGFBI, IL1RAP, P3H1, ITGA6, ITGB7, FOLR1, TNFRSF14, S100A4, F5, LOX, C4BPA, PTGER4, C4A, FGL2, CD69, PF4V1, ROS1, IL2RB, EVI2A, F10, A2M, SNCA, PXDNL, VLDLR, C5AR2, COL12A1, CUTA, DEAF1, ABHD15, SEMG2, CCDC134, C8B, APOH, AMBP, OGN, NR1H2, S100B, ADAMTS12, C1R, FN1, SLAMF1, MST1, C1QBP, C2, NME2, GATD1, LAMA3, FLT3, COL6A6, LBP, TNC, NR1D1, FGB, LGALS1, ALCAM, CFP, CD46, HSP90B1, DBNL, AHSG, IGFBP1, TMED1, WNT7A, HSPG2, SELPLG, PRELP, ATP1B3, CD58, CD47, FAM3C, CPN1, KCNH5, GPR55, NT5E, LRP1B, CD3E, COL6A2, IL18R1, SOD1, ADAMTS10, CMTM6, BTN1A1, ANGPTL4, OLFM4, HSPA13, APOB, LTF, PSAP, CFTR, AFP, TGM2, ITGA1, SIGMAR1, LYZ, ADAM17, CDH8, ITGA3, SMAP1, CUL5, ITIH2, GLRB, TNNC2, ITGAM, SERPING1, PPT1, KCNH2, SPN, APOF, LGALS3BP, FBRS, SEMG1, IL7R, HFE, EPHA3, SNX2, NXPE4, LRP1, TNFSF14, COL2A1, CD36, ZFYVE27, GRK2, PPARD, IL2RG, MYG1, GRIN2B, RUNX1, PLXNA1, ANTXR1, THBS1, CEACAM8, TACSTD2, CDH13, CLEC3B, APOC2, ANTXR2, ELANE, CD5, FGF7, RTN4R, CD3G, BOLA1, WNT16, FCGRT, PCOLCE, SERPINC1, HMGB1, ADAM10, IDE, FBN3, XPR1, TOR1A, COL4A2, NAMPT, DMBT1, GZMB, ENTPD1, SEMA4C, NCOR2, HRG, SIL1, F2, C7, LCAT, AP2M1, ACVRL1, YARS1, GALNT2, ECHDC1, S100P, ITGB2, ITGAX, LPA, ITIH3, KNG1, BMPR1B, CP, PRG2, ITGA5, ECM1, LSR, GRIN2D, GPI, SAR1A, NIT2, DNER, ACVR1, BTD, TOR3A, NAXE, INSRR, TTR, MSRA, PLAUR, TGS1, TRPC1, S100A9, IL9R, COL1A1, C1QA, TGFBR2, WNT5B, PTPRK, A1BG, C3, HSP90AA1, TLR3, CCL5, FGA, GLOD4, NOG, CBLN4, GUCY2D, PTPRJ, GZMK, APOA2, NOTCH1, HLA-DPA1, CXCR3, HDGF, DCD, DLG1, PNP, FBN1, CRIP2, GPC3, NECTIN2, ICAM2, S100A7, NHERF1, GRM1, MGAT4A, CD7, FER, APLP2, MUCL1, CPVL, HLA-DQB1, ADCY7, PCYOX1, C8G, ICAM1, ARF6, SLC7A1, TRPM2, ANXA7, VTN, EBP, SPATA20, BGN, CD4, LCN2, PRF1, M6PR, IL4I1, MYLK, CETP, LPAR2, NR4A3, DMKN, IL12RB1, MANF, IL18, HLA-B, TNFSF10, EFEMP1, ANXA2, NRXN1, PLG, FYN, FABP5, TAOK2, APOC1, ST3GAL1, SDF2L1, CD14, ERBIN, PRSS1, ICAM3, RXRB, AZU1, CD274, RTN4, CTSG, MINPP1, S1PR4, ALDOA, SIAE, HRAS, CD247, RPSA, LRPAP1, IGFBP4, LAMB1, ADCK1, LAMA5, DEFA1, LUM, GPNMB, SRGN, CR1, MIF, HLA-DRA, TRAF2, SLC40A1, S100A14, CMTM5, ITGB5, CFHR1, LAIR1, CNTNAP2, AMY2A, ITGA4, ANXA5, CD44, LAMP1, HLA-C, SELP, NCKAP1L, PRTN3, MMP28, CFHR3, CD8A, IL6R, C4B, LTB, PTCH2, ITGA2B, PPBP, ARL8B, HLA-E, LGALS3, MMP3, KIT, PKM, CD55, IFITM1, CD99, ALB, AMOT, LIFR, CFH, DSC1, GPR183, EGFLAM, TRAT1, LGALS9, CD93, GGH, MUSK, ADAMTS20, SERPINF1, GP1BA, CHSY1, DSC3, PTPRE, VIM, COL18A1, APOD, CD244, IFNAR1, MYDGF, SMC3, IZUMO1, S1PR1, LCN1, MS4A1, F11R, THBS2, C2orf69, DAG1, CALU, PIGR, GC, LACRT, CYSLTR2, PTPRB, ITGAE, EPHA1, SDF4, CNDP1, RNASET2, GNLY, TSPAN14, NME3, CD79B, BCHE, UGGT1, GLG1, APOC3, APOE, DCN, CNTN1, SEMA4D, CTSS, NRP2, PRXL2A, PIP, SPARC, CTSZ, GZMA, STOML2, NPTN, COL6A3, ITGAL, CD151, C8A, SDF2, APOA4, C1QC, AIP, F13A1, LIPH, MT2A, GPR171, TLR9, TNFAIP6, ADAMTS4, ZG16B, CD3D, ABCA12, PLD2, DSC2, COL16A1, LDLR, SERPINB2, HLA-F, DNAJB9, BPIFA2, ENG, VCP, FCGR3A, SULF2, CTSH, IFNGR1, SERPINA3, BSG, PON1, CD2, LILRB3, CD28, PTPRA, SAA4, PNKD, FAS, THNSL2, HPSE, SDC1, CST7, ITIH5, LPL, LAMB2, OGFR, ADGRE5, PTPRCAP, CTSB, HLA-DQA1, ANXA1, CDSN, APOA1, DPP7, HLA-G, IL17RA, IGF2R, PRG4, LAMA1, ITIH4, LGR4, DLL1, C9, SLC1A5, CLU, SLC20A2, MET, FBLN5, C6, APOL2, WNT9A, SPON1, SLAMF7, B2M, MFAP1, ATP6AP2, COL1A2, GDF5

Column: btad175_supplementary_data.xlsx-ST_27-Supplementary_Table_27_The_most_frequent_proteins_in_the_top_20_intracellular_contributors_for_the_selected_highest_scoring_10_proteins
Caption: and clinical features as well as immunomodulatory drugs of patients and healthy controls in **Supplementary Table S1**  Click here for additional data file
Genes (7): HSCB, CUL3, YWHAZ, COPS5, GRB2, DISC1, LRRK2

Column: btad175_supplementary_data.xlsx-ST_27-Unnamed_1
Caption: and clinical features as well as immunomodulatory drugs of patients and healthy controls in **Supplementary Table S1**  Click here for additional data file
Genes (10): OTUB1, COPS5, CAND1, SNW1, HTT, DLD, CDC5L, YWHAZ, GRB2, PRNP

Column: btad175_supplementary_data.xlsx-ST_27-Unnamed_2
Caption: and clinical features as well as immunomodulatory drugs of patients and healthy controls in **Supplementary Table S1**  Click here for additional data file
Genes (10): HSPB1, COPS5, MYH9, H2AX, HSPA8, GRB2, HSP90AB1, YWHAZ, ACTB, HSPA5

Column: btad175_supplementary_data.xlsx-ST_28-Supplementary_Table_28_MS-assoications_of_the_oligodendrocyte_contact_proteins_and_article_information_of_the_relevant_studies
Caption: and clinical features as well as immunomodulatory drugs of patients and healthy controls in **Supplementary Table S1**  Click here for additional data file
Genes (231): CALU, BCAN, AQP1, HRAS, HNRNPM, PLXND1, HSP90B1, ADAM23, CRP, GPC1, ANXA1, PTPRZ1, CRIP2, PPT1, S100A8, ANXA2, LUM, GPX7, CLU, TTR, GPI, CNTN2, TREM2, PCYOX1, GPC4, IGF2, NAXE, HLA-DRA, ADAM22, SNX2, LGALS3BP, SPARC, TXLNA, NME2, IL7R, ENPP6, VASP, HSD17B12, OGFR, SNCA, GGH, NOTCH1, ITGB1, TNC, LAMC1, HSPA13, HMGB1, COL2A1, SLC1A3, STOML2, NTRK2, NPTN, SAR1A, APOE, TNFRSF19, LIN7C, CMTM5, KRT1, CUTA, SDF2L1, VIM, COPS3, EZR, SERPINI1, BGN, PSAP, LRP2, RARA, DPP7, GSN, SMC3, SORT1, MYG1, CD63, ADCYAP1, RNASE1, CD276, APP, P3H2, CD82, ITGB8, AIMP1, L1CAM, MAG, LGMN, S100B, JAM3, TNFRSF1B, PON2, HLA-A, VPS37B, PRDX5, PNP, QDPR, EPHA4, LAMB1, APOC3, LPAR1, ITGB4, UGGT1, S100A9, FAM3C, PTK7, ATP1B1, TLN1, COL1A2, PSEN1, SOD1, APOB, GLG1, PTGDS, DBNL, A2M, ERP44, NTM, BCHE, LINGO1, NIT2, MYDGF, HLA-DRB1, RTN4R, ITPR3, PRDX4, COL14A1, CD47, TF, LRP1, CTSZ, TRPV4, FN1, ADAM10, MIF, ARL8B, NCSTN, TNFRSF21, SDF4, P4HB, PKM, PLPP3, FGF1, IDE, RPSA, HSP90AA1, NLGN1, PTN, P3H1, RXRB, APOH, ATP1B3, MFAP1, SERPINA1, NGFR, YARS1, PTPRC, ALPI, PTPRD, ESRRA, AIP, CDH2, CDH13, NCOR2, HDGF, CXCR4, HMGB2, CRTAP, S100A1, HYOU1, TLR2, ALB, CALR, ERBB2, CPVL, SDF2, DAG1, APOA1, HSPA4, MDK, RXRA, ITGA6, LYZ, IGF2R, CRELD2, NME1, C3, BSG, IL36R, SEMA7A, CNTNAP1, THY1, TFRC, LRPAP1, VCP, ALCAM, DST, C1QBP, ANXA7, DLG1, ALDOA, PPARG, ENG, CTHRC1, EPOR, CD80, NME3, S100A7, PCSK1N, GAS6, ANXA5, TNFRSF1A, NHERF1, CSTB, DNASE2B, SV2A, CLCA1, KLK6, MSN, CD44, CD151, CCL4L1, CD99, HSPA1A, GRM3, LGALS1, CD9, SIRPA, APOD, CTSD, SERPINA3, GNAI2, CTSB, LGALS3
